Gene lists read by software from the paper's tables and supplementary files (Rummagene). Names were converted to human gene symbols, whatever the organism studied; row order is not kept.

Genes (5): EGFR HMOX1 MET NQO1 SOD1
Column: Table_2.DOCX-0-Gene_name1
Caption: were commercially synthesized by Sangon Biotechnology Co., Ltd (Shanghai, China), which are shown in **Supplementary Table 2**  Click here for additional data file

Paper: PMC9062583
